Paper: PMC5346643
Gene lists read by software from the paper's tables and supplementary files (Rummagene). Names were converted to human gene symbols, whatever the organism studied; row order is not kept.

Column: oncotarget-07-78343.nxml--Antigen_studied; oncotarget-07-78343.nxml--Unnamed_0
Caption: analysis between the biological markers in the OS niche revealed various significant relationships (Table **3**)  Correlation analysis between the biological markers of osteosarcoma microenvironmentCD3CD20CD4CD8CD68INOSCD163CD117CD31SMACD146Ki-67OPGRANKLMetastasis
Genes (10): CD163, CD4, CD68, CD8A, KIT, MCAM, PECAM1, SMN1, TNFRSF11B, TNFSF11
